Paper: PMC5454835
Gene lists read by software from the paper's tables and supplementary files (Rummagene). Names were converted to human gene symbols, whatever the organism studied; row order is not kept.

Column: ijms-18-00922.nxml--Unnamed_0
Caption: was considered significant by all three independent methods were considered to be expressed differentially. **Table 3**  Differential gene expression fold change. Fold changes are expressed as 〖log〗_2 (E_Healthy/E_Tumoral) and E means Expression, and p-values adjusted by Benjamini and Hochberg (BH) method for each different package useIDATP2A1ATP2A2ATP2B1ATP2B4BCL2CACNA1BCACNA1CCACNA1DCACNA1HCCDC109BEFCAB4BEFHA1ITPR1ITPR2ITPR3MCOLN1MCUMICU1ORAI2PKD2L1RYR2SLC8A2STIM1TRPA1TRPM5TRPV6VDAC1VDAC2VDAC3
Genes (30): ATP2A1, ATP2A2, ATP2B1, ATP2B4, BCL2, CACNA1B, CACNA1C, CACNA1D, CACNA1H, CRACR2A, ID1, ITPR1, ITPR2, ITPR3, MCOLN1, MCU, MCUB, MICU1, MICU2, ORAI2, PKD2L1, RYR2, SLC8A2, STIM1, TRPA1, TRPM5, TRPV6, VDAC1, VDAC2, VDAC3
